Paper: PMC11477266
Gene lists read by software from the paper's tables and supplementary files (Rummagene). Names were converted to human gene symbols, whatever the organism studied; row order is not kept.

Column: ijms-25-10601.nxml-Table_1-TF_miR-19a_Upregulated
Genes (24): GTF2B, E2F5, IRF7, ASCL3, ETV3L, BATF3, STAT1, KLF4, FOXS1, DUX4, ZNF267, GCM2, MSC, IRF9, HSFY1, ZNF750, MTF1, FOXD4L4, BATF2, STAT2, SP110, DBX2, MYRF, SP100

Column: ijms-25-10601.nxml-Table_1-TF_miR-19a_Downregulated
Genes (25): NR4A3, TFDP1, ATF3, EGR3, FOS, RFX8, JUNB, HIF3A, MEOX1, JUN, NR4A2, EGR2, CSRNP1, HMGA2, TWIST2, BNC2, TCF21, LTF, JUND, BHLHE23, MEOX2, GLI1, NR4A1, FOSL1, FOXD1

Column: ijms-25-10601.nxml-Table_2-TF_miR-19b-Upregulated
Genes (25): LHX2, POU3F3, OLIG2, SOX11, CREB3L3, PDX1, KCNIP3, SOX8, FEZF2, ARID3C, RORB, ZNF804A, EMX2, SOX10, ZBED6, IRX6, OLIG1, DBX2, NR1H4, SCX, POU3F2, MLXIPL, FOXG1, NR1I2, NR2E1

Column: ijms-25-10601.nxml-Table_2-TF_miR-19b-Downregulated
Genes (23): CSRNP1, HAND1, EGR2, POU3F3, HIF3A, HES5, TBX20, ATF3, EGR3, ZBED6, JUN, DBX2, RAX, JUNB, BHLHE40, NR4A3, NR2E1, MEOX1, MEOX2, NR4A1, VSX1, JUND, LTF
